Source: Rummagene, which extracts columns of genes from supplementary tables. Genes are given as human symbols even where the study used another organism, and not in the table's order.

Genes (9): BRCA1 BRCA2 BRIP1 MET MLH1 MSH2 NBN PTEN SDHB
Column: oncotarget-10-417.nxml--Gene
Caption: We now provide a complimentary case series (Table **1**)  Case series of actionable variant reclassificationsWomenBRCA1BRCA2BRIP1MLH1MSH2SDHBMETNBNPTEN150

Paper: PMC6355179
